Paper: PMC4632283
Source: Rummagene, which extracts columns of genes from supplementary tables. Genes are given as human symbols even where the study used another organism, and not in the table's order.

Column: cddis2015241x3.xlsx-Sheet1-Unnamed_2
Caption: Click here for additional data file
Genes (659): AACS AADAC AASS ABAT ABCA6 ABCA8 ABCB11 ABCB4 ABCC1 ABCG2 ABHD6 ACADL ACBD4 ACE2 ACP5 ACSL4 ACSL5 ACSL6 ACTN2 ACTR6 ACYP2 ADAMTS1 ADCY1 ADH1A ADH5 ADH6 ADM ADRB2 AEBP1 AFM AFP AGXT AIM2 AKR1B10 AKR7A3 ALAS1 ALDH1L1 ALDH3A1 ALDH3A2 ALDH5A1 ALDH6A1 ALDOA ALOX5AP AMACR AMIGO2 ANGPTL3 AOX1 APOF AQP6 AQP9 AR ARID3A ARMC6 ARPC1A ASPM ASPN ASPSCR1 ASRGL1 ATF1 ATIC ATP1A1 ATP2B2 ATP6V0D1 AURKB AZGP1 B4GALT5 BAAT BACE2 BAG2 BAMBI BARD1 BASP1 BAX BCAT1 BGN BHMT BHMT2 BIK BIRC5 BLOC1S1 BMP2 BMP4 BOK BTD BUB1B C1GALT1C1 C1QBP C6 C7 C8A C9 CA5A CAB39 CALCRL CAP2 CAPG CAPZA2 CAT CAVIN2 CCL16 CCL19 CCL20 CCL21 CCNA2 CCNB1 CCNB2 CCNE1 CCT2 CCT4 CD2 CD24 CD36 CD52 CDA CDC14B CDC20 CDC6 CDC7 CDH1 CDK4 CDK6 CDKN3 CENPE CENPF CES2 CHCHD2 CHN2 CHST11 CIDEB CITED2 CKAP4 CKB CLDN14 CLDN15 CLDN3 CLNS1A CMAS CNGA1 CNN3 COBL COL18A1 COL1A1 COL1A2 COL3A1 COL5A1 COL6A3 COLEC11 COPA COPS3 CORIN COXFA4 CPB2 CPT2 CROT CRP CRYAA CST1 CTBP2 CTH CTNNA2 CTNNAL1 CTNNBL1 CXCL12 CYBA CYFIP2 CYP1A1 CYP27A1 CYP2A6 CYP2A7 CYP2B6 CYP2C19 CYP2C8 CYP2C9 CYP2E1 CYP2J2 CYP3A43 CYP4A11 CYP4A22 CYP4F11 CYP4F2 CYP4F3 DAAM1 DAD1 DAO DBI DBN1 DCPS DCTN3 DCXR DDR1 DEPDC1 DHRS1 DHTKD1 DLK1 DNAJA1 DNAJB9 DNAJC12 DNM1 DPM1 DPP4 DSG1 DTL DUSP5 DUSP9 E2F5 E2F8 ECHDC2 ECHDC3 ECM2 ECT2 EFEMP1 EGR1 EGR2 EHHADH ELAVL1 ELF4 EPHA1 EPHB2 EPHX1 ESM1 ESRRG ETFDH ETNK2 ETNPPL ETV4 EVI2A EZH2 F12 F3 F8 FADS1 FAM8A1 FAS FBP1 FBXO2 FBXO5 FCER1G FCGR2B FCGRT FCN3 FEN1 FGF13 FGFR2 FHOD3 FIRRM FKBP11 FMO3 FMO4 FOLH1 FOSB FOXM1 FTCD FURIN G3BP2 G6PD GALNT7 GAMT GARNL3 GATA6 GCDH GCGR GCH1 GCK GEM GFRA1 GJA1 GLDC GLS2 GLUD2 GLUL GLYAT GMNN GNAI1 GNE GNL3 GOT1 GPD1L GPLD1 GPNMB GPR65 GPR88 GPT GPX2 GRHPR GSTM2 GTF2I GYS2 H2AC8 H2AZ1 H2BC9 H4C3 HAAO HABP2 HABP4 HAGH HAL HAO1 HAT1 HDAC2 HGFAC HHAT HK2 HLF HMGB2 HOMER1 HPD HPGD HSD11B1 HSD17B2 HSD17B6 HSDL2 HSPA8 HTR2B ICA1 IFI27 IFI6 IGF2BP2 IGFALS IL7R ILF2 IMPA2 INHBE INSIG2 IRS1 ISG15 ISLR ITIH1 JPT1 KCNJ8 KCNK1 KCTD12 KIF11 KIF14 KIF20A KIF23 KIF2C KIF4A KLF9 KLRB1 KMO KNG1 LAMB1 LAMB3 LAMTOR5 LECT2 LGALS3 LGALS4 LGR5 LHFPL2 LMNB1 LOXL1 LPA LRP6 LRRC1 LRRC31 LSM2 LUM LXN LYZ MAD1L1 MAD2L1 MAGEB2 MAGED1 MAP3K5 MAP3K8 MAPK13 MAPRE1 MARCHF3 MARCKS MARCKSL1 MASP2 MAT1A MCC MCM2 MCTS1 ME2 MEP1A MERTK MGLL MKI67 MLYCD MMD MME MMP12 MMP9 MNS1 MOXD1 MPDZ MRPL13 MRPL39 MRPL42 MRPL44 MRPS12 MS4A4A MSH2 MTHFD1 MTMR2 MUC13 MXRA5 MYL9 MYO1B MYO1E MYOM1 MYRIP NAT2 NAV2 NCALD NCK2 NEK2 NEK3 NEU1 NFYC NNMT NONO NR1I2 NR1I3 NR2F1 NSUN6 NUBPL NUDT21 NUDT6 NUP205 NUP37 NUSAP1 OASL OGDHL OIP5 ONECUT2 OTC P2RX5 PAFAH1B3 PAGE4 PANX1 PBK PCK1 PCNA PDE9A PDIA6 PDK1 PDK4 PEMT PEPD PFKFB1 PGD PGK1 PHACTR2 PIGF PILRB PIPOX PLA2G2A PLAAT2 PLOD2 PLP2 PLTP PMP22 PNMA1 PNPO POLD2 POLE2 POLE3 POR POT1 POU2AF1 PRAMEF10 PRC1 PRDX4 PREB PRG4 PRKAB1 PRKAG2 PRKCD PROZ PRPS1 PRSS8 PSMA2 PSMA5 PSMC3 PSMD10 PSMD8 PTGDS PTK6 PTP4A3 PTPRG PTTG1 PYGL RAB11FIP2 RAB27A RACGAP1 RACK1 RAD51AP1 RAE1 RAN RAPGEF4 RASGRP1 RBP1 RCL1 RCN1 RCN2 RDH16 REG1A REG3A RFC3 RFC4 RFC5 RGN RGS1 RHBG RHOA RHOB RHOBTB1 RNASEH2A RNF125 RNF141 ROBO1 RORA RORC RPA3 RPL7A RPS16 S100A10 S100P SALL1 SCAMP3 SCP2 SEC14L2 SEC23B SEC61A1 SELENBP1 SELENOT SEMA6A SEPTIN4 SEPTIN6 SERPINA10 SERPINA7 SERPINB1 SERPINC1 SERPINE1 SERPINE2 SERPING1 SHCBP1 SKIC8 SLAMF8 SLC10A1 SLC12A2 SLC13A3 SLC15A1 SLC16A1 SLC16A10 SLC16A2 SLC16A3 SLC16A4 SLC16A7 SLC17A1 SLC1A2 SLC1A5 SLC20A1 SLC22A1 SLC22A11 SLC22A3 SLC22A4 SLC25A5 SLC28A1 SLC29A1 SLC2A2 SLC2A9 SLC38A1 SLC38A3 SLC38A4 SLC39A6 SLC4A4 SLC5A6 SLC6A12 SLC6A8 SLC7A2 SLC7A7 SLCO1B1 SLPI SMPX SNAI2 SNRPD1 SNRPD2 SNX2 SNX7 SOCS3 SOX4 SOX9 SPARCL1 SPHK1 SRD5A1 SRD5A2 SRPX ST3GAL6 STAT1 STAT4 STIP1 STOML2 SULF1 SULT1B1 SULT2A1 SYNJ2 SYPL1 TAT TBX3 TDO2 TFR2 THBS2 THBS4 TIMP1 TIMP2 TLE2 TM9SF2 TMED3 TMEM45A TMEM50A TMEM51 TNFAIP8 TNFRSF21 TNFSF14 TNFSF4 TOP2A TPD52L1 TPST1 TPX2 TRIB2 TRIP13 TSPAN5 TSPAN6 TST TTC9 TTF2 TTK TTPA TYMS TYROBP UBE2C UBE2E3 UGCG UQCRFS1 UST UXT VAMP3 VBP1 VDAC3 VEGFB VEGFD VLDLR VNN1 VNN2 WARS1 WASF1 WASHC5 XK XRCC5 YAP1 YBX3 YPEL1 ZNF532 ZNF83 ZWINT

Column: cddis2015241x2.xlsx-Sheet1-Unnamed_1
Caption: Click here for additional data file
Genes (572): ABCB4 ABCC6 ABCD3 ABHD2 ACAA2 ACADM ACADS ACADSB ACADVL ACO1 ACOX1 ACOX2 ACP1 ACP5 ACSL1 ACTA2 ADA2 ADAM15 ADAM8 ADAM9 ADD3 ADH6 ADK AEBP1 AFP AGL AGXT AHCY AIF1 AKR1C1 AKT3 ALAS1 ALDH1A1 ALDH1B1 ALDH2 ALDH3A2 ALDH4A1 ALDH6A1 ALDH7A1 ALDOA ALDOB ALOX5AP ALPL AMFR AMT ANXA1 ANXA4 ANXA5 ANXA6 AP2S1 APCS APOA1 APOC2 APOC4 APOH AQP1 AQP7 ARF5 ARG1 ARHGDIB ARHGEF12 ARID3A ARPC1B ARPC2 ARSA ASAH1 ASCL1 ASGR1 ASGR2 ASL ATF2 ATM ATOX1 ATP1B3 ATP2B1 ATP2B2 ATP5F1D ATP5PB ATP5PF ATP6AP1 ATP6V0B ATP6V1B2 ATP6V1F ATXN10 AZGP1 BAAT BCAM BCL2A1 BCLAF1 BDH1 BHMT BLOC1S1 BLVRA BLVRB BPHL BRD3 BTD BTG3 C1QB C1R C1S C3AR1 C4BPA C8B CA2 CAPZA1 CASC3 CAT CBFB CBR1 CCL5 CCN1 CCN2 CCND2 CCR7 CD14 CD151 CD302 CD37 CD3D CD46 CD47 CD48 CD53 CD74 CD81 CD8A CDC20 CDC25B CDH11 CDK2AP1 CDK6 CES1 CFB CFH CGREF1 CHKA CHN1 CLK2 CNGA1 COL11A1 COL15A1 COL18A1 COL1A2 COL2A1 COL3A1 COL4A1 COL4A2 COL5A2 COL6A1 COL6A2 CORO1A COX5B CP CPA3 CPA4 CPB2 CPD CPS1 CRABP1 CRABP2 CRIP2 CRYAA CRYM CSE1L CSNK2A1 CSNK2A2 CSRP3 CSTB CTH CTNNB1 CTSC CTSO CTSS CUL4A CXADR CXCL1 CXCL2 CXCR4 CYB5A CYBA CYBB CYFIP1 CYFIP2 CYP1B1 CYP21A2 CYP27A1 CYP2C9 CYP2J2 CYP3A7 DAB2 DAO DCTN2 DDR1 DDR2 DDX1 DDX11 DDX18 DECR1 DEK DGKA DGKZ DLK1 DNASE1L3 DNM2 DPYSL2 DRG2 DUSP5 DUT ECHS1 EDNRB EFEMP1 EFNB1 EGFR EHHADH EIF4A2 EIF4B EMP2 ENPP1 EP300 EPAS1 EPHX1 ERBB3 ETS2 F11 F13A1 F2 F5 FAH FANCA FBL FBN1 FCGBP FCGR2A FGB FGFR3 FGFR4 FGG FGL2 FH FHL3 FKBP2 FLNA FLNB FLT4 FMO4 FUT4 FXR2 FYB1 GBF1 GCH1 GCHFR GCKR GCN1 GEM GGH GHR GJB1 GLIPR1 GLUD1 GLYAT GNAI1 GNAI2 GNS GOT2 GPC3 GPNMB GPT GPX2 GPX3 GRN GSTO1 GSTP1 GSTZ1 GTF2I GTF3C2 GUCY1A1 GYPC H1-0 HAAO HCLS1 HELZ HEXA HGD HIF1A HK1 HLA-DMA HLA-DOA HLA-DPB1 HLA-DQB1 HMGCR HMGCS2 HMOX2 HPD HRG HSD17B4 ICAM3 ID3 IDH2 IDH3A IDI1 IER3 IFI16 IFI30 IFIT1 IGF1 IGF2BP2 IGF2R IGFBP5 IGLL1 IKBKE IL13RA1 IL15RA IL2RB IL2RG IL32 IL6R IL7R IMPA1 INSR IQGAP1 IQGAP2 IRF1 ISG15 ITGB2 ITIH1 ITIH2 ITIH3 ITIH4 ITPR2 ITPR3 KCNJ8 KLF3 KLF5 KLKB1 KMO KNG1 LAMB1 LAPTM5 LBR LCAT LCP1 LDHB LGALS1 LGALS3BP LGALS9 LGMN LHFPL2 LITAF LMO4 LOX LPIN1 LPIN2 LSP1 LTBP2 LTBP3 LTF LUM LYN M6PR MAOA MAOB MAP1B MAPK6 MAPRE3 ME1 MEST MFAP1 MGP MGST2 MME MMUT MPHOSPH6 MSN MTHFD1 MTHFD2 MTHFS MYCBP2 MYLK MYO1E NBL1 NCOA4 NDUFV2 NET1 NFIB NFIC NFKBIA NHERF2 NNMT NPC2 NR2C1 NR5A2 NRG1 NSMAF NT5E NUP153 OAZ1 PAH PAK1 PAM PAPSS1 PCCA PCCB PCK1 PCK2 PCLAF PDK4 PEA15 PEG3 PFN1 PGK1 PGM1 PGRMC1 PHF3 PHKA2 PIGC PIK3R1 PIM2 PKD2 PKLR PKMYT1 PKN1 PLA2G2A PLAUR PLCG2 PLD3 PLG PLP2 PLXNB1 PNN PNPLA4 POFUT1 POLD3 POLD4 PON3 POSTN PPARG PPIC PPP1CB PPP2R1A PPP2R1B PPP4C PPP4R1 PRDX3 PRKD2 PRMT5 PROCR PROS1 PSMD2 PTOV1 PTPRC PTS PYGB QDPR RAB31 RAB4A RALB RALGDS RARRES2 RBM39 RCC1 RGN RHOA RHOB RIDA RIN2 RIT1 RNASE1 RNASE4 RNASE6 RPA2 RPL24 RPL27 RPL31 RPS19 RPS24 RPS25 RPS27 RPS5 RSU1 S100A10 S100A11 S100A13 SDC1 SDHB SDS SELENBP1 SELENOP SEPHS1 SERPINA3 SERPINA6 SERPINC1 SERPING1 SHB SHMT1 SLA SLBP SLC10A1 SLC16A2 SLC1A5 SLC23A2 SLC2A1 SLC2A2 SLC2A5 SLC35D1 SLC39A6 SLC6A1 SLC6A12 SLC6A2 SLC6A5 SLC7A2 SLC7A5 SLCO2A1 SLPI SMAD2 SMARCA1 SMARCA2 SMARCC1 SMARCD1 SNRPE SNTB1 SOAT1 SOD1 SOD2 SORL1 SPAG8 SPAM1 SPARCL1 SRD5A1 SREBF1 SREBF2 SRI SSB STK38 STX3 SULT2A1 SUMO1 SUZ12 TAGLN TARBP1 TAX1BP3 TBCE TCEA2 TCF4 TDO2 TFF3 TFIP11 TGFBR3 THY1 TIA1 TIAL1 TIMP2 TINAGL1 TJP2 TM9SF4 TMOD1 TNFRSF1B TOB1 TP53BP1 TP53BP2 TPM2 TPMT TPR TRAF3 TRAF5 TRIM26 TRIP10 TSPAN3 TST TTC3 ZNF160 ZNF384
